Gene lists read by software from the paper's tables and supplementary files (Rummagene). Names were converted to human gene symbols, whatever the organism studied; row order is not kept.

Genes (116): ITGB1, PRICKLE2, ALDH1A2, APOB, PAX3, MTHFD1, CPE, GRHL3, APAF1, RAD9B, EP300, CUBN, CCL2, FOLR3, TFAP2A, PCMT1, GNAS, MTRR, CDH2, GPC5, FOLR2, FZD6, TLE3, ZIC3, FZD3, BRCA1, SHROOM2, CELSR1, PTPRU, BHMT, PLCB1, HOXB7, PCYT1A, SOX3, CREBBP, SLC2A1, TBXT, SOD2, CITED2, NCAM1, FKBP8, VANGL2, GPR161, LEP, CYP26A1, TRIM26, MTHFD1L, FUZ, DHFR, ERCC2, TRPM6, SOSTDC1, SARDH, SHMT1, RFC1, GCKR, SMO, HK1, GLI2, DDB1, LEPR, ZIC2, BMP4, PORCN, PAX1, LRP6, PRICKLE1, TRDMT1, DVL1, APEX1, MTHFR, COMT, CHKA, SOD1, FOLR1, DVL2, NOS3, TNIP1, VANGL1, AMBRA1, SEC24B, MTR, PDGFRA, TNRC6B, LMNB1, TRIM4, NKX2-8, PTPRS, FERMT2, NAT1, CASP8, DACT1, TXN2, FOLH1, DLC1, ITPK1, PTCH1, CARM1, CFL1, ALDH1L1, SOX18, TP53, MTHFD2, SLC19A1, NOG, SCRIB, TYMS, PSMD3, SHROOM3, PON1, SDC1, CSNK1G2, PPP2R1A, UCP2, PTK7, FOXN1
Column: fgene-12-597983.nxml--Gene_Name
Caption: involved in Spina Bifida (SB) in humans was retrieved through manual curation of literature (**Table 1**)  List of genes reported as risk factors for SB in humansALDH1A2ALDH1L1AMBRA1APAF1APEX1APOBBHMTBMP4BRCA1CARM1CASP8CBSLCCL2CDH2CELSR1CFL1CHKACITED2COMTCPECREBBPCSNK1G2CUBNCYP26A1DACT1DDB1DHFRDLC1DVL1DVL2EP300ERCC2FERMT2FKBP8FOLH1FOLR1FOLR2FOLR3FOXN1FUZFZD3FZD6GCKRGLI2GNASGPC5GPR161GRHL3HK1HOXB7ITGB1ITPK1LEPLEPRLMNB1LRP6MTHFD1MTHFD1LMTHFD2MTHFRMTRMTRRNAT1NCAM1NKX2-8NOGNOS3PAX1PAX3PCMT1PCYT1APDGFRAPLCB1PON1PORCNPPP2R1APRICKLE1PRICKLE2PSMD3PTCH1PTK7PTPRSPTPRURAD9BRFC1SARDHSCRIBSDC1SEC24BSHMT1SHROOM2SHROOM3SLC19A1SLC2A1SMOSOD1SOD2SOSTDC1SOX18SOX3TTFAP2ATLE3TNIP1TNRC6BTP53TRDMT1TRIM26TRIM4TRPM6TXN2TYMSUCP2VANGL1VANGL2ZIC2ZIC3

Paper: PMC8056047
